Paper: PMC12829224
Gene lists read by software from the paper's tables and supplementary files (Rummagene). Names were converted to human gene symbols, whatever the organism studied; row order is not kept.

Column: 12883_2025_4582_MOESM2_ESM.xlsx-Sheet1-Supplementary_Table_S3_Docking_results
Genes (10): JAK2 PDGFRB IGF1R HIF1A PTK2 BCL2L1 VCAM1 CXCL12 ERBB2 ESR1
